Paper: PMC4665987
Gene lists read by software from the paper's tables and supplementary files (Rummagene). Names were converted to human gene symbols, whatever the organism studied; row order is not kept.

Column: v1.xml-Table_2-Symbol
Genes (11): AIFM2, BCL2, BCL2L1, FIS1, IMMP2L, MIPEP, MSTO1, NEFL, SLC25A23, SLC25A37, SLC25A4
